Paper: PMC6060758
Gene lists read by software from the paper's tables and supplementary files (Rummagene). Names were converted to human gene symbols, whatever the organism studied; row order is not kept.

Column: 11010_2017_Article_3261.nxml--Abbreviation
Caption: these genes was confirmed by qRT-PCR using SAT from a larger cohort (n = 2**3**)  Gene expression in subcutaneous adipose tissue after treatment with tacrolimus compared with no treatment (control) and analysed by qRT-PCR (n = 23)ARCP5ARHGEFIIHGSLIMKILLGLIMARK2NCK2RAB4AVAPAVASP
Genes (82): ARPC1B PLD1 CASK HIP1 CLIP2 SSH2 ARPC2 CDC42EP3 CDC42BPA NCK1 CLIP1 FKBP5 CALM1 CALD1 DNM2 RDX ROCK1 CLASP1 BAIAP2 CLASP2 ACTR2 DSTN PPP3CB PPP3CA RAB5A MACF1 DIAPH1 LIMK2 ARAP1 RAC1 ARPC3 STX4 MAPRE2 ARHGDIB DNM1 ACTB MAP3K11 ARHGAP6 MSN PAK4 WAS PLPP3 MYLK WASL CFL1 EZR CTTN MAP4 CALM2 MAPRE1 VAMP3 AP2A1 PIKFYVE ARPC4 PHLDB2 SSH1 SORT1 CYFIP2 IQGAP1 GSN VAMP8 MID1 PFN2 RHOA CYFIP1 CRK AAK1 ARFIP2 SNAP23 AP2B1 VAMP2 CDC42 CDC42EP2 ACTR3 FNBP1L SORBS1 PAK1 VAMP1 STX8 STMN1 WASF1 CLTC

Column: 11010_2017_Article_3261.nxml--Gene
Genes (6): VASP NCK2 RAB4A MARK2 VAPA HGS
